Paper: PMC9738896
Gene lists read by software from the paper's tables and supplementary files (Rummagene). Names were converted to human gene symbols, whatever the organism studied; row order is not kept.

Column: plants-11-03397.pdf-0-No
Genes (8): BAG6, GPANK1, PRB3, PPT2, WHR1, C6orf47, CLIC1, MSH5

Column: plants-11-03397.pdf-1-Unnamed_0
Genes (6): WHR1, CLIC1, C6orf47, PPT2, PRB3, BAG6
